Paper: PMC11388259
Gene lists read by software from the paper's tables and supplementary files (Rummagene). Names were converted to human gene symbols, whatever the organism studied; row order is not kept.

Column: jtd-16-08-5361-supplementary.pdf-0-Gene
Genes (52): AFP ANGPTL4 BDNF BIRC5 BMF CAV1 CDCP1 CDH1 CDH2 CDKN2A CDKN3 CEACAM5 CEACAM6 CEMIP CHEK2 CLDN1 CXCL12 DAP3 DAPK2 E2F1 EGF ERBB2 ETV4 EZH2 HMGA1 IL6 ITGA2 ITGA8 ITGAV ITGB4 LAMB3 MET MMP13 MMP9 NOX4 NQO1 NTRK2 PAK1 PBK PDGFB PDK4 PHLDA2 PLAU PLK1 PPARG PTHLH PTRH2 SFN SKP2 SPINK1 TIMP1 ZEB2

Column: jtd-16-08-5361-supplementary.pdf-1-Gene
Genes (31): AFAP1L1 BRCA1 C5AR1 CDX2 CEACAM8 CENPF CLDN18 CRABP2 CXCL14 DOK2 FOXA1 HOXA10 HTRA3 IRX1 KIF18A KRT14 LATS2 MMP3 MUC4 ONECUT1 PCNA RAC3 ROR1 S100A7 SBSN SERPINB5 SLPI SRPX2 THY1 UCHL1 ZG16B
